Gene lists read by software from the paper's tables and supplementary files (Rummagene). Names were converted to human gene symbols, whatever the organism studied; row order is not kept.

Genes (206): SSUH2, KLF15, TENM2, DAB1, GKN2, GPR139, OPCML, CPEB1, ATP4A, NAPG, METAP2, TMEM87B, ZBTB44, DIP2C, RARRES2, ZNF300, TMEM156, ZDHHC22, MICAL2, NDUFS6, MAGI2, CDC37L1, TXNDC11, HSPA12B, SPRY2, TMEM63C, UNC13A, TSPAN5, FUCA1, DOCK2, COL5A2, TSPAN18, MYT1L, TXNL4A, SLC60A1, DPYD, NCCRP1, CCDC86, HLA-E, PHAX, PSD3, SLC45A3, MGMT, MYH7B, AOPEP, TLR6, ADCY2, KNDC1, CBFA2T3, LYSMD3, CYP20A1, TP73, ADCY5, OR5AU1, SMCHD1, PER3, MICB, PDZRN3, ABCB1, WNT7A, TTC24, DONSON, FMO4, CFAP46, HLA-DQB2, KCNK9, FBXL18, SHANK2, GET3, HTRA3, KCNA4, HMGN4, ZNF835, THBS1, LSAMP, CACNA2D4, PLEKHG1, SLC17A1, ADRB2, TM4SF20, PHACTR1, ZFHX4, DDB2, DEFB127, UTP23, CCDC184, RASA3, ZNF469, ANKRD26, QTGAL, HYAL4, ATP8A2, KCNT2, SLC32A1, SGMS1, PPP2R2C, NRG4, ALLC, PRSS55, GPR158, ADAM7, BIN3, KMT2C, CCER1, POLH, CTNND2, CEND1, SLC9A3, NAV3, EDIL3, ZNF221, COL23A1, TIMELESS, MAP1B, OR2M3, LIME1, TRIM15, CACNA1B, CFHR4, RBFOX3, CNTNAP5, CLIP4, ECT2, VAT1L, HDAC4, HDHD2, CDH22, SCN8A, ENGASE, TMEM132B, NYAP2, ELOVL2, NLGN1, IFT70A, PIP, CCR1, SIM1, GLIPR1L2, SLC33A1, ASIC5, GIMAP5, NDUFS4, FNDC1, COQ3, CD163L1, RAVER2, HAS1, UNC93B1, CYP2E1, IFNG, ODAD2, SP5, TTLL8, ANGEL2, ZNRF1, FMNL2, ZNF486, AFF1, KCNH4, KCNN3, ACOT2, WDR72, SETD4, CD302, TG, RNASE11, CARD14, AMZ1, PRG2, KRT34, RTKN2, DAAM2, SPAG16, RDX, TRIO, SCN10A, TTLL4, SLC1A4, CCR6, SPEG, ZFR2, CACNG8, TAB2, H2AC4, ARMC1, PON1, BMP6, EFNA5, EXOC5, CPQ, BRF1, TNS3, FRS3, IGFBP1, GNG2, PADI4, APOC4, WNT4, PDCD1LG2, GLIPR1L1, SLIT3, DLGAP4, PIANP, NGF, EHD4, APCS
Column: 9170162.f1.xls-Supplementary_Table_1-Unnamed_5
Caption: These tables (1–7) contain the developmentally shifting, and microbiome abundance linked CpG sites, which are highlighted within this publication

Genes (252): ALK, H4C5, SSTR4, ALOX12B, USP49, LRFN5, TCIM, ZNF140, RHOJ, YY1, ZNF582, NEUROD1, YOD1, RASA3, TMEM200C, TRIM31, MECOM, RCN3, TMEM213, GRM4, PCDHB16, NLGN1, CFAP74, SSH2, EOMES, SNTG2, ZSCAN1, UNC119B, RPH3AL, KRT6B, KLF7, ABCA6, MLNR, CACNA2D3, MYO15A, VSTM2A, WNT3A, VMP1, FGF18, RFTN1, ECEL1, CXCL13, ATP8A2, PKN3, SLC12A8, TNS3, DENND2B, SND1, GJD2, NECAB1, IMMP2L, BARD1, TRIM72, MCC, SYT10, BLVRA, PSMB7, SLC30A6, PAPLN, ABCD2, THBS2, GLIS1, MIER2, SLC25A12, ABCA13, KRTAP4-8, TLCD3B, SELENOM, NDUFS6, OR2G6, ARHGDIB, SNX29, ZNF606, CACNG7, TNKS, MMP15, CSMD1, FAM110B, CFAP418, HS3ST1, NUP214, TSPAN18, FAM135B, C17orf75, TBC1D16, RNF169, ARNT2, UGT2B15, KDR, TRIO, TMEM181, CCDC172, SOSTDC1, SALL4, PRRX2, XRCC5, ZC3H13, XXYLT1, RSPO2, NALF1, CDIP1, ARHGEF10, SORCS3, CYP1B1, TBKBP1, PCDHB15, SCN2B, CCDC152, MYEF2, WWOX, OR2AG1, DRC2, KPRP, BCAT1, WASHC2A, PCDHB4, PAPOLA, KHDC3L, TPP1, FHDC1, ADAMTS7, PRRT1, ABHD5, DMRT1, XDH, ADGRE1, AQR, C3, CNIH3, PCDHB2, CAPN7, RFTN2, FRZB, AHCTF1, C2CD4A, DLGAP2, TDRP, MMP13, PHLDA3, RYR3, SCHIP1, ZNF727, NKX3-2, SFRP1, SLAIN2, CEBPE, ZNF257, NOL10, RORB, DOCK4, GRIN2D, CIMAP3, FAM153A, SAV1, RNF207, CAND1, FRG2C, HHEX, NCAM2, KIF14, PCDH20, GABRG3, CCDC17, CDK14, CDK2AP1, CCK, HAS1, FGF11, SLC17A6, CKMT1B, BNC1, CDYL, SLC4A7, PRKCG, EPS15L1, SLK, UGGT2, DYNC2I1, MCU, ESRP2, MYO1F, FOXI2, CORO1C, ZNF177, FANCM, SLC38A8, ZNF608, DYNLL1, ADCY4, MGMT, ZNF835, SDE2, EBF2, RHOH, IFITM5, DRC11, SLC12A7, WDR59, PRRC2C, ZNF827, GABRG1, PSKH2, FYN, LOC728743, CLEC14A, SERINC5, TRPC3, FRMD4A, IRX6, CACNG3, DRC7, PDX1, LRRC1, GPR137B, PATE3, COL23A1, DCC, ZNF14, ENTPD3, MEIG1, OLFM4, SPATA18, JAZF1, ZSWIM2, OR6T1, SPAG17, LPL, SLN, ANGPT1, NID1, ZNF208, POU2AF2, MN1, ALPK3, LYPD5, CACHD1, CCDC54, SORCS2, USP35, IGF1R, BICC1, ZNF738, AP1S1, FARS2, RGS6, KAT7, AEBP1, ZNF649, IRAG2, ESCO1, ZFP42, COX6A2
Column: 9170162.f1.xls-Supplementary_Table_2-Unnamed_5
Caption: These tables (1–7) contain the developmentally shifting, and microbiome abundance linked CpG sites, which are highlighted within this publication

Genes (11): DIP2C, YOD1, SLC9A3, IFITM5, SLC60A1, DRC7, PKN3, RCN3, KCNN3, HYAL4, KMT2C
Column: 9170162.f1.xls-Supplemetary_Table_3-Unnamed_5
Caption: These tables (1–7) contain the developmentally shifting, and microbiome abundance linked CpG sites, which are highlighted within this publication

Genes (8): PON1, PCDHB4, IFITM5, KMT2C, KHDC3L, SLC9A3, ZNF486, DIP2C
Column: 9170162.f1.xls-Supplementary_Table_6-Unnamed_3
Caption: These tables (1–7) contain the developmentally shifting, and microbiome abundance linked CpG sites, which are highlighted within this publication

Paper: PMC4781967
